Source: Rummagene, which extracts columns of genes from supplementary tables. Genes are given as human symbols even where the study used another organism, and not in the table's order.

Genes (5): C2 C3 C4A C5 C6
Column: main.pdf-3-Location_see_Fig_1

Paper: PMC10276295
